Paper: PMC9528698 (part 17 of 51)
Source: Rummagene, which extracts columns of genes from supplementary tables. Genes are given as human symbols even where the study used another organism, and not in the table's order.

Column: NIHMS1835045-supplement-Supp_table_10.xlsx-control_PKP2-Gene
Genes (302): A4GALT, ABCA10, ABCA7, ABCG1, ABR, ACTN1, ADAM23, ADAMTS7, ADGRE5, AKAP9, ALPK2, ANAPC15, ANKRD13A, AP2A2, AR, ARHGAP22, ARHGEF2, ARHGEF3, ARHGEF40, ART1, ASAP3, ATAD3A, ATP2B4, B3GALT2, B4GALNT3, BCL3, BMP7, C1orf35, C2orf68, CABLES2, CAP2, CAPN1, CARM1, CCDC12, CCDC9B, CCL2, CCNL2, CD58, CD63, CDC37, CDCA7L, CELSR1, CERS4, CHL1, CHPF, CIAO1, CLASRP, CLEC2D, CLIC5, CNN2, COL13A1, COL1A1, COL4A2, COL6A1, COL6A2, CORO6, CPNE5, CREB3, CRIP2, CWC25, CXADR, DAB2IP, DDX39A, DNM1, DOP1B, DVL1, EFEMP1, EHD1, EHD3, EHD4, EIF2B4, EIF2S2, ELAC2, EMILIN2, EML1, EMP2, EMP3, ENDOV, ENO1, ERBB2, ERICH1, ETNPPL, ETS1, ETV6, EXOC7, FAM114A1, FAM50A, FAM81A, FASN, FBN2, FKBP2, FLII, FLOT1, FMNL2, FNBP4, FPGS, FPGT-TNNI3K, GAB2, GABBR1, GATA4, GEM, GGT7, GNG7, GNL1, GOLGA2, GRAMD1A, GRB7, GRK5, GSS, H2AC20, HAND2, HDAC11, HDAC5, HEATR5B, HGSNAT, HIVEP3, HMOX2, HOOK2, HRH2, HSPB7, ICA1, IDH2, IL13RA1, IL17RD, ILF3, INPP5J, ISOC1, ITGA3, ITPKB, JADE2, KCTD10, KEAP1, KIF26B, KIFC3, KLHDC8B, KMT5C, LAMA5, LARP6, LDHA, LHFPL6, LIMS2, LITAF, LMO1, LNPK, LONRF3, LOXL1, LPAR5, LPCAT4, LRATD1, LRCH4, LRP1, LRRC14B, LRRTM4, LSMEM2, MAN1C1, MAP3K14, MAPKAPK3, MARCHF11, MCTP2, MEIS1, MEIS2, MET, MID1IP1, MPPED2, MRAS, MSN, MTA1, MTCH1, MTSS1, MYADM, MYH9, MYL6, MYL9, MYO1E, MYO9B, MYOCD, NAV1, NBPF1, NEIL1, NES, NFU1, NMT1, NRSN2, NTRK3, P3H1, P3H4, PARP1, PARP12, PDE1C, PDE4A, PDGFRB, PDIA5, PDPN, PEX10, PFKFB3, PFKM, PGM1, PHACTR3, PHF1, PHF23, PHLDB1, PIAS3, PITPNM2, PLA2G2A, PLCG2, PLEKHA4, PLP2, PLXNA4, PPARGC1B, PPP1R13L, PPP1R1A, PPP1R1C, PPP2R5C, PRDM16, PRKACA, PRMT2, PRRC2B, PSMC3, PTMA, PTMS, PTPRU, PYGM, RASGRP2, RASSF3, RBFOX1, RELB, RGMA, RGS3, RHOA, RHOBTB2, RNF122, RNF40, RSU1, S1PR3, SAT1, SBK1, SCART1, SCUBE3, SDK1, SEL1L3, SELENBP1, SELENOM, SELENOS, SEMA4C, SF3B2, SGCB, SHTN1, SIPA1L2, SLC12A7, SLC27A6, SLC29A1, SLC2A13, SLC36A1, SLC51A, SLIT3, SMARCD3, SMTNL2, SMYD1, SOCS3, SPG7, SPHKAP, SPTLC3, SREBF1, STAT3, STAT6, STK40, STRIP2, SURF6, SYNM, TAGLN, TBX20, TCEA3, TCEAL9, TCF25, TCF4, TCF7L1, TEAD2, TESC, TEX2, TLL2, TMEM184B, TMEM63B, TNFRSF19, TPM2, TRIM47, TRIP10, TRPC4, TSPAN2, TSPEAR, TTLL1, TTYH2, ULK3, UNC45B, UPF2, VASP, VAT1L, VIPR2, VPS35, XAB2, XIRP2, XRCC6, ZYX

Column: NIHMS1835045-supplement-Supp_table_10.xlsx-control_PVneg-Gene
Genes (33): ABCA10, ARHGAP22, B3GALT2, BMP7, CCNL1, CNN2, COL6A2, CORO6, CPNE5, DUS3L, ELF3, ENO1, GRXCR2, IDH2, LMNA, LOXL2, LPCAT4, LRCH4, LRP1, MEI4, MTA1, MTCH1, MYL6, NHS, NIPSNAP3B, PHACTR1, PLA2G2A, PRELID2, RELB, S100A16, SDK1, TESC, TLL2

Column: NIHMS1835045-supplement-Supp_table_10.xlsx-control_RBM20-Gene
Genes (210): ABCA6, ABCA7, ACAT1, ADAM23, ADAMTS15, ADAMTS7, ADH1B, ADRB1, ALG3, ANKRD18A, AQP4, AQP7, ARAF, ARHGAP22, ARL4A, ASB10, B3GALT2, B4GALNT3, BCHE, BHLHE40, BLVRB, BMP7, C2orf68, C6orf136, CA14, CCDC85A, CCL2, CEP85L, CERS4, CES2, CHDH, CHL1, CHRDL2, CNPY4, COL15A1, COL6A2, COMTD1, CORIN, CORO6, CPNE4, CPS1, CRACR2B, DHRS7C, DMAC2, DNASE1L1, DNM1, EFEMP1, EHD4, ENDOV, ETS1, EXPH5, FAAH, FAM78A, FAM81A, FER1L6, FGF10, FGF12, FGF7, FLOT2, FSD2, G0S2, GALE, GALNTL6, GJA1, GMNC, GNAI3, GPC6, GRB7, GRXCR2, GSS, GSTK1, HCFC1R1, HCN1, HEATR5B, HOOK1, HRH2, HSPA12A, HTRA3, IDH2, IFRD2, IGFBP5, IL17RB, INPP5J, ISOC1, ITGA3, KCNJ5, KCNMA1, KIFC3, KLHDC8B, KLHL32, LHFPL6, LONRF3, LPAR5, LPCAT4, LRATD1, LRP1, LRRTM4, LSMEM2, MAGIX, MAN1C1, MAP3K14, MAP3K8, MAPKAPK3, MARCHF11, MEI4, MET, MID1IP1, MLXIPL, MTA1, MTUS2, NEIL1, NFE2L3, NHS, NKAPL, NPRL2, NRP1, NRSN2, NTM, NTRK3, PCOLCE, PDE4B, PDE7B, PECR, PFKFB3, PGM1, PHACTR3, PIR, PITPNM2, PKNOX2, PKP4, PLA2G2A, PLK2, PLN, PLPP7, PNRC2, POLM, PPP1R12B, PPP1R13L, PPP1R1A, PPP1R1C, PRELID2, PYGO1, RALYL, RBFOX1, RGMA, RHOA, RMI1, RNF5, RSU1, RTKN, S1PR3, SACK1B, SAMD10, SAMD5, SBK1, SCN1A, SCN9A, SCUBE3, SDK1, SEC14L5, SEL1L3, SF3A2, SGCB, SGF29, SH3KBP1, SH3RF2, SHARPIN, SIGIRR, SLC12A7, SLC26A9, SLC29A1, SLC30A10, SLC35F1, SLC36A2, SLIT2, SMCO1, SMYD1, SPHKAP, ST8SIA1, STEAP1B, STEAP2, STEAP3, STPG2, STRIP2, STXBP6, SUMF2, SYP, TAB1, TBX20, TEAD2, TENT5C, TEX2, TIFA, TIMP2, TKT, TLL2, TMEM106C, TMEM220, TMEM65, TRABD, TRMT9B, TRPC4, TSPEAR, TUBB6, URM1, VIPR2, ZBTB43, ZMAT4, ZNF526, ZNF76

Column: NIHMS1835045-supplement-Supp_table_10.xlsx-control_TTN-Gene
Genes (330): A2M, ABCA6, ABCA7, ABHD14B, ACER2, ACSS2, ADAM23, ADAMTS15, ADAMTS20, ADAMTS7, ADH1B, ADIRF, ADRB1, AJM1, AK9, ANGPT1, APOD, ARHGAP22, ARK2C, ASAP3, ASB10, ASB14, B3GALT2, BCAM, BCL11A, BCORL1, BEST3, BHLHE40, BLVRB, BMP7, BMPER, C17orf78, C1R, C2orf68, C3, C6orf132, C7, CA14, CACNB2, CATSPERB, CCBE1, CCDC179, CCDC190, CCDC9B, CCL2, CDCA7L, CDH22, CDH23, CDH6, CDON, CEP85L, CFD, CFTR, CHDH, CHL1, CHRDL2, CLEC2D, CNPY4, CNTN5, CNTNAP3, COL13A1, COL15A1, COL1A1, COL25A1, COL4A3, COL4A4, COL6A1, COL6A2, COMTD1, CORIN, CRACR2B, CREB3L1, CRIP2, CSF1, CXCL12, CYB561, CYBA, CYP4F12, DDX39A, DNAH11, DNAJB1, DNM1, EDA, EFEMP1, EFHC2, EFHD1, EGF, EHD4, ELF3, EML1, EMP3, ENOX1, ENPEP, EPOR, EPS8, ETNPPL, ETV6, EVA1A, EXD1, EXPH5, FAAH, FABP4, FADS2, FAM124A, FAM171A1, FAM178B, FAM43A, FAM50A, FAM81A, FBLN2, FBXL13, FBXO6, FBXW8, FER1L6, FGF10, FHL3, FSD2, FUCA2, FYB1, FZD4, G0S2, GALNTL6, GAREM1, GAS2, GDPD1, GGT5, GOLGA6L7, GPD1, GPT, GPT2, GRB7, GRM8, GRXCR2, GSS, HAGHL, HCFC1R1, HEATR5B, HEY2, HIGD1B, HMGN3, HRH2, HTR4, HTRA3, IDH1, IDH2, IFIT1, IFRD2, IGF1, IGFBP4, IGFBP5, IL17RB, IMPA2, INPP5J, IQGAP2, ISOC1, ITGA3, ITGB6, ITPKB, ITPRID1, KANK3, KAZN, KBTBD11, KCNIP3, KCNJ5, KIF26B, KLHL32, KNG1, LAMC2, LDHA, LHFPL6, LONRF3, LPCAT4, LRATD1, LRP1, LRRC10, LRRC14B, LRRTM4, LRTM1, LY86, MAGIX, MAN1C1, MAP2K6, MAP3K14, MAP3K8, MAPKAPK3, MARCHF11, MBOAT1, MEIS1, MGST1, MID1IP1, MLXIPL, MOG, MTA1, MYL6, MYO1E, NAALAD2, NDC80, NEIL1, NFE2L3, NHS, NIPSNAP3B, NKX2-5, NR2F2, NRP1, NRXN1, NTM, NTRK3, NUDT4, OCEL1, P3H4, PCDHB15, PCOLCE, PDE1C, PDE2A, PDE4B, PDGFRB, PEX10, PFKFB3, PFKM, PGM2L1, PHACTR3, PIAS3, PITPNM2, PKNOX2, PKP4, PLA2G2A, PLEKHJ1, PLXNC1, POLM, PPARGC1B, PPP1R12B, PPP1R16A, PPP1R17, PPP1R1A, PPP1R1C, PRELID2, PRTG, PSME2, PTGIS, PTMA, PYGM, QPRT, RAB26, RASSF3, RBFOX1, RELB, RGMA, RGPD3, RGS6, RIGI, RNF122, RNF125, RNF220, RNF5, ROBO1, ROPN1B, RSU1, RXFP1, S100A10, S100A4, S1PR3, SBK1, SCN1A, SCN9A, SCUBE3, SEC14L5, SEL1L3, SELENBP1, SEMA3A, SEPTIN1, SERHL2, SERTAD3, SGCB, SH3KBP1, SH3RF2, SHARPIN, SHISA8, SIAH1, SLC12A7, SLC1A2, SLC29A1, SLC2A3, SLC33A2, SLC35F1, SLC36A2, SLC38A4, SLC75A1, SLIT2, SLIT3, SMTNL2, SNAI3, SOCS3, SPHKAP, ST8SIA1, STAT3, STAT6, STEAP1B, STEAP2, STEAP3, STEAP4, STRIP2, SYP, SYT1, SYT2, TAS1R1, TBX20, TDRD5, TEAD2, TECR, TENT5C, TESC, THAP8, TLL2, TLN2, TMEM220, TMEM63B, TMEM65, TPGS2, TPM2, TRABD, TRIM14, TRPC4, TSHR, TTYH2, URM1, VAT1L, VIPR2, YWHAZ, ZFAND2B, ZPBP

Column: NIHMS1835045-supplement-Supp_table_11_18.xlsx-LMNA_control-Gene
Genes (212): ABCG2, ABHD2, ACSM5, ADGRB3, ADGRL3, ADPRS, AEN, AKT1, AMPH, ANTXR2, ARHGAP26, ARRDC3, ARSJ, ATOSA, ATP2C1, B3GALT5, BACH2, BCL2, BPNT2, BRD2, C14orf132, C21orf91, C5AR1, C5orf46, C5orf47, C6, C6orf62, CAVIN1, CCDC59, CCND1, CDC50A, CFL2, COTL1, CREB5, CRYBG3, CSDE1, DCBLD2, DDX42, DHRS3, DHX36, DIPK1C, DLGAP1, DNTTIP1, DPYSL2, DUSP10, DUSP26, DUSP8, DYNLL2, DYRK1B, ECE1, EDA2R, EGLN3, ELAVL2, EMC10, FAT3, FEM1B, FKBP5, FLNA, FNDC3B, FOXO3, FREM2, FZD7, GADD45A, GRIA3, GRK3, GTF2A1, GTF3C1, HBB, HBEGF, HEBP2, HEG1, HEXIM1, HMGB2, HMGN2, HSP90B1, HSPA2, HYAL4, IER3, IER5, IGFBP2, IRF2BP1, JAK1, JAK2, KATNIP, KCNJ4, KCTD8, KLHL36, KPNA4, KRABD3, LDLRAD4, LEPR, LIMA1, LIN7A, LMOD2, LPIN1, MADD, MAP1A, MAP1B, MAP2, MBOAT2, MDM2, MRFAP1, MSH4, MTM1, MTURN, MYO6, NACA, NCAM2, NDST1, NEURL1B, NFE2L1, NR2F1, NRN1, NUAK1, NUDT16, ODC1, OGDHL, P3H2, PACSIN3, PCBP1, PDE3B, PDLIM1, PDZD2, PEX2, PHB1, PHF21B, PHF3, PHLDA1, PHLDA3, PIK3R3, PITX2, PLAGL2, PLCE1, PNMA1, POLR2A, PPP1R15A, PRICKLE2, PROS1, PTCHD4, PTP4A1, PTPN11, PTPN14, RAB11FIP1, RAB31, RAD21, RBM38, RIMOC1, RND3, ROCK2, RPS6KA2, RRAGC, SDSL, SEL1L, SERINC1, SERTAD2, SF3B1, SFRP1, SH3BGR, SIRPA, SLAIN2, SLC30A1, SLC7A8, SLIT2, SLITRK4, SLK, SMAD4, SMCR8, SNAP47, SNCA, SOCS2, SRCIN1, STAT4, TBC1D1, TBC1D8, TBCC, TCAP, TMEM268, TMTC1, TRAF6, TRIM69, TRIP11, TSC22D2, TSC22D3, TSPYL1, TTLL7, UACA, UBC, UBR4, UCHL1, UNC80, USP5, USP53, VCL, WASHC2A, WBP11, WEE1, WNT9A, XPO1, XPR1, YWHAG, ZBTB10, ZDHHC14, ZFAND5, ZNF106, ZNF12, ZNF189, ZNF385D, ZNF423, ZNF441, ZNF672, ZNF844, ZRANB1

Column: NIHMS1835045-supplement-Supp_table_11_18.xlsx-PKP2_control-Gene
Genes (96): ABCG2, ACSS1, AKTIP, ANTXR2, APPL2, ARHGAP26, ARRDC3, ASIP, ATAD2, ATOSA, ATRNL1, C14orf132, C1orf21, C5orf46, C6, CAST, CBFB, CCDC6, CCDC93, CISH, COBL, COL23A1, COTL1, CPEB4, CRACR2A, CRIM1, DHRS3, DOCK5, DPYSL2, EIF4EBP2, FBXO42, FGF18, FKBP5, FNDC3B, FNIP2, FOXO1, FOXO3, GADD45G, GRK3, HBA2, HBP1, HEG1, HLF, HMGB2, IGF2R, JAK1, JARID2, KLHL36, KRABD3, LDLRAD4, LIN7A, MAP2, MBOAT2, MKNK2, MTM1, MTMR14, NEDD4L, NEURL1B, NFASC, NFE2L1, NFKBIA, NSL1, PDCD4, PDLIM1, PDRG1, PDZD2, PIGC, PIK3IP1, PIK3R1, PPM1L, PTPN14, RAD21, RMDN2, RORA, RPS6KA2, SDSL, SLC25A30, SLC66A2, SLC7A8, SLITRK4, SMAD4, SNAP47, SOS1, ST8SIA5, TBC1D1, TBC1D8, TCAP, TMTC1, TTC39C, TUB, WASHC2A, WNT9A, XPO1, ZBTB16, ZNF189, ZRANB1

Column: NIHMS1835045-supplement-Supp_table_11_18.xlsx-PVneg_control-Gene
Genes (65): ARRDC3, BCL2, BICD1, BTF3, C14orf132, C1QBP, C5orf46, CCDC85B, CCND1, CFL2, DDAH1, DUSP26, EDA2R, EEF1A1, EEF2, EMC10, GABARAPL2, GADD45G, HSPA2, IER3, IGFBP2, IKZF5, IRF2BPL, KRT10, LYPLAL1, MAP2, MATN2, MDH1, MGST3, MT-CO2, MT-CO3, MT-ND3, NACA, NEURL1B, NPPA, P3H2, PACSIN3, PDCL3, PDLIM1, PHF21B, PHLDA1, PHLDA3, PLCE1, PPP1R15A, PPP1R3G, PPP2R2B, RND3, SBDS, SCN2B, SDSL, SERTAD3, SLC25A11, SLC25A5, SLC3A2, SLITRK4, SOCS1, ST3GAL4, STMN1, TBCC, TRAPPC4, TSPYL1, UCHL1, VDAC2, XPR1, ZNF622

Column: NIHMS1835045-supplement-Supp_table_11_18.xlsx-RBM20_control-Gene
Genes (35): ABCC4, ABCG2, ADGRL3, ADM, BACH2, BORCS6, CCND1, DHRS9, DNER, ECE1, EEF1A1, EIF1B, GRIA3, GSTO1, HBA1, HBA2, HBB, HMGB2, IGSF10, KRABD3, L3MBTL4, LDLRAD4, LRP8, NEB, NEURL1B, NFASC, NR0B2, PDE3B, PDRG1, PHLDA1, PIK3IP1, PLCE1, SIVA1, SLC6A6, SNAP47

Column: NIHMS1835045-supplement-Supp_table_11_18.xlsx-TTN_control-Gene
Genes (49): ABCG2, ANKRD49, ANTXR2, ARHGAP26, ARRDC3, ASH2L, BACH2, C5AR1, CC2D2A, CCDC93, CCND1, CHLSN, COPS7B, DHRS3, DPYSL2, FKBP5, FNDC3B, GSTO1, HEG1, HMGB2, HMOX1, IKZF5, KCNJ4, KLHL36, LDLRAD4, MAP2, NEURL1B, NSUN2, ODC1, PDLIM1, PDZD2, PHLDA1, PLCE1, PRICKLE2, RAB11FIP1, RASL11B, RPS6KA2, SDSL, SFRP5, SLC25A5, SLC7A8, SLITRK4, SOCS1, SRCIN1, STAT4, TLDC2, TTLL7, UCHL1, ZNF441

Column: NIHMS1835045-supplement-Supp_table_14.xlsx-Sheet1-vFB1_0_gene_symbol
Caption: four previously characterized (4) and two new ventricular FB states (vFB1.1, vFB1.2; Fig. 2E, **Table S14**)
Genes (89): ABCA10, ABCA5, ABCA6, ABCA8, ABCA9, ACSM1, ACSM3, ADAMTSL3, ADGRB3, ADGRL3, ADH1B, ANTXR2, ARHGAP10, ARHGAP24, ARL15, BCL2, BICC1, BMPER, C6, C7, CATSPERB, CELF2, COL15A1, COL4A1, COL4A2, COL4A3, COL4A4, COL6A6, COLEC12, CRYBG3, DCLK1, DOCK5, EBF1, ECHDC2, EGFR, EYS, FBXL7, FKBP5, FMO2, FOXP2, GHR, GLIS3, HIF3A, IL1RAPL1, KANK1, KAZN, LAMB1, LAMC1, LHFPL6, LIFR, MAMDC2, MAML2, MAN1A1, MAP2K6, MOB3B, MUSK, NCAM2, NCOA1, NEGR1, NID1, PDGFD, PID1, PITPNC1, PLA2G5, PLD1, PREX2, PRKG1, PRR16, PTEN, RBFOX1, RHOJ, RIPOR3, RNF144A, RORA, SCN7A, SLC8A1, SLC9A9, SLIT2, SPARCL1, SPATA6, SPOCK1, TBC1D4, TC2N, THSD7A, THUMPD1, TMEM132C, TPCN1, VIT, ZBTB20

Column: NIHMS1835045-supplement-Supp_table_14.xlsx-Sheet1-vFB1_1_gene_symbol
Caption: four previously characterized (4) and two new ventricular FB states (vFB1.1, vFB1.2; Fig. 2E, **Table S14**)
Genes (100): ACTB, ACTG1, ANXA5, APOD, B2M, BGN, C1R, C1S, C3, C7, CCDC80, CCN2, CD63, CD81, CD9, CEBPD, CFD, COL1A2, COL6A1, COL6A2, CST3, CXCL12, DCN, EEF1A1, EEF2, EID1, EIF1, FBLN1, FBLN2, FN1, FTH1, FTL, GAPDH, GLUL, GPX3, GSN, H3-3B, HLA-A, HLA-B, HLA-C, HSPB1, HTRA3, IFITM3, IGFBP3, IGFBP7, ITM2B, JUNB, JUND, LAPTM4A, LGALS1, LRP1, LTBP4, LUM, MFAP4, MGP, MMP2, MT-CO3, MYL6, PCOLCE, PLAC9, PMP22, PPIB, PRDX1, PRELP, PSAP, PTMA, PTN, RPL10, RPL13, RPL15, RPL19, RPL41, RPL8, RPLP1, RPS15, RPS2, RPS3, S100A11, S100A4, S100A6, SELENOM, SELENOP, SERF2, SERPINF1, SERPING1, SOD3, SPARCL1, TIMP1, TIMP2, TIMP3, TMSB10, TMSB4X, TNXB, TPT1, TSC22D3, TUBA1B, TXNIP, UBB, UBC, VIM

Column: NIHMS1835045-supplement-Supp_table_14.xlsx-Sheet1-vFB1_2_gene_symbol
Caption: four previously characterized (4) and two new ventricular FB states (vFB1.1, vFB1.2; Fig. 2E, **Table S14**)
Genes (95): ADAMTS2, ADAMTSL1, AKAP12, ANK3, ANKRD6, APBB2, ARHGAP15, ARHGAP26, ARL15, ART4, CAB39L, CACNA1C, CFH, CGNL1, CLSTN2, COL21A1, CSGALNACT1, DAAM1, DAPK1, DMD, ELL2, ELN, EPS8, EXT1, FGF14, FIGN, GATA6, GPC6, GUCY1A1, HECW2, HEYL, ID1, ID3, ID4, ITGA1, ITGA8, KALRN, KANK1, KCNT2, LAMA3, LDB2, LDLRAD4, LIMCH1, LMCD1, LPP, MAGI1, MAP2, MATN2, MICAL2, MID1, MTHFD1L, MYH10, MYO1D, NAV2, NRP1, OSBPL9, PALLD, PARD3B, PAWR, PDLIM3, PLA2G5, PLCH1, PLCL1, PLCXD3, PLPP1, PRKD1, PRKG1, PTPRS, PXDNL, RAPGEF5, RASAL2, RBPMS, RCAN2, RNF152, RNF180, SAMHD1, SAT1, SETBP1, SHROOM3, SLC16A12, SLC38A2, SLIT3, SMAD6, SORBS1, SPON1, SVIL, TANC1, TBX20, TIMP3, TMEM108, TRAK1, TSC22D1, ZEB2, ZFPM2, ZNF804B

Column: NIHMS1835045-supplement-Supp_table_14.xlsx-Sheet1-vFB2_gene_symbol
Caption: four previously characterized (4) and two new ventricular FB states (vFB1.1, vFB1.2; Fig. 2E, **Table S14**)
Genes (95): AFF3, ANKRD10, ANKRD44, AOPEP, ARHGAP22, ASAP1, ASPN, ATP10D, BICD1, CACNA1C, CADM1, CCDC80, CCN2, CDH11, CDK8, CHD9, CLMP, CMYA5, COL12A1, COL1A1, COL1A2, COL3A1, COL8A1, COLGALT2, CREB3L2, DDAH1, DLG1, DPT, DPYSL3, EDIL3, EPHA3, FAP, FGF14, FHL2, FMNL3, FN1, FOXP1, FREM1, GAB2, GXYLT2, HTR4, IGF1, IQGAP2, JMJD1C, KALRN, KLHL29, LDLRAD3, LDLRAD4, LOXL1, LTBP2, MACF1, MAML3, MAP4, MEOX1, MEOX2, MRC2, MYO1D, NOX4, NRXN3, PALLD, PDE7B, PDLIM3, PEAK1, PLCB4, PLEKHH2, PLXDC2, POSTN, PPFIBP1, PTPDC1, RUNX1, SAMD4A, SEPTIN11, SEPTIN6, SERPINE1, SERPINE2, SGIP1, SLC20A1, SMOC2, SOX6, SRPX2, SVIL, TANC2, TCF4, TENM4, THBS4, THSD4, TOP6BL, TPM1, TRIO, TTC3, TULP4, UACA, UBE2E2, ZEB1, ZNF704

Column: NIHMS1835045-supplement-Supp_table_14.xlsx-Sheet1-vFB3_gene_symbol
Caption: four previously characterized (4) and two new ventricular FB states (vFB1.1, vFB1.2; Fig. 2E, **Table S14**)
Genes (95): ABL1, ACTG1, ADAMTS1, ADAMTS4, ADCY3, AFF4, ARIH1, ATP13A3, ATP1B3, B4GALT1, BHLHE40, BTG2, C11orf96, C3, CCL2, CCN1, CCNL1, CEBPD, CFD, CHD1, CHSY1, CLIC4, CRISPLD2, CRY1, CSNK1A1, CSRNP1, DDX21, DUSP1, ECE1, EDNRB, EGR1, EIF1, ELL2, EMP1, ETF1, FGF7, FGFR1, FILIP1, FOS, FOSB, FOSL2, FSIP1, GADD45B, GFPT2, HES1, HEYL, HIPK3, HIVEP2, IER2, IGFBP4, JUN, JUNB, JUND, KAZN, LDLR, LITAF, LMNA, LPCAT2, MAN1A1, MARCHF3, MCL1, MT2A, NAMPT, NFIL3, NR4A1, OSMR, PDE4D, PER1, PITPNC1, PLA2G2A, PLA2G5, SAT1, SERPINE1, SH3BP5, SH3PXD2A, SH3PXD2B, SIK3, SKIL, SLC19A2, SLC2A3, SLC4A7, SOCS3, STAT3, TBX20, THBS1, TOP1, TPM4, TUBB6, UAP1, VMP1, YBX3, YWHAZ, ZFP36, ZNF331, ZSWIM6

Column: NIHMS1835045-supplement-Supp_table_14.xlsx-Sheet1-vFB4_gene_symbol
Caption: four previously characterized (4) and two new ventricular FB states (vFB1.1, vFB1.2; Fig. 2E, **Table S14**)
Genes (93): ABI3BP, ABLIM1, ACKR3, ADAMTS5, ADAMTS6, AFDN, AKAP13, ANXA2, AOPEP, APBB1IP, ATP8A1, AUTS2, AXL, CAMK1D, CD34, CD55, CFD, CREB5, CYP4B1, DCN, DDR2, DIAPH2, DISC1, DNM1, DOCK4, DST, EBF1, ECE1, ELN, FBLN2, FBN1, FGD4, FLRT2, FMNL2, FOXO1, FRY, FSTL1, GALNT15, GAS7, GFPT2, GRK5, GSN, HAS2, IGFBP6, IL16, ITGA11, ITGA5, KIF13B, KLF12, KLF2, KLF3, MAP1B, MFAP5, NEGR1, NNMT, NTN4, PARD3B, PCOLCE2, PCSK6, PDE3B, PDZRN4, PI16, PLCB1, PSD3, PXDNL, ROBO1, S100A10, S100A6, SCARA5, SDK1, SEMA3C, SESTD1, SHISA6, SLC4A4, SMAD3, SMIM14, SNCAIP, SNED1, SOX5, SPTBN1, ST3GAL1, STON2, SULF1, SYNE1, TIMP3, TNXB, UAP1, UGP2, UTRN, VCAN, ZBTB7C, ZFHX3, ZMIZ1

Column: NIHMS1835045-supplement-Supp_table_12_14.xlsx-LMNA_control-Gene
Genes (212): ABCC8, ABTB2, ACSS3, ADGRG7, ADGRL3, AKTIP, ALDOB, AMPH, ANKRD45, APPL2, AQP9, ARFGEF3, ARHGAP24, ARHGAP26, ARSJ, ATAD2, ATOSA, ATP2C1, B3GALNT2, B3GALT5, BAIAP2, BCL2, BICD1, C14orf132, C1QTNF7, C1orf21, C5AR1, C5orf46, C6, C6orf62, CAMLG, CASP4, CBFB, CCDC6, CDKL5, CEP350, CHST3, CHST7, CLEC16A, CLEC20A, COL16A1, COL23A1, CPEB4, CPED1, CRIM1, DCBLD2, DDB2, DIP2B, DLGAP1, DOCK5, DOK5, DYNC1I1, EDA2R, EDNRA, EIF2AK3, EMC10, EPB41L4B, FARP1, FAT3, FBXO34, FEZ2, FGD4, FKBP5, FNDC3B, FOXO3, FOXP2, FRMD4B, GABPB2, GEN1, GLRB, GREB1L, GRIA3, GRIA4, HACL1, HBA2, HBB, HEG1, HEPH, HYAL4, IGF1R, IGF2R, ILDR2, IP6K3, ITPR1, JAK1, JARID2, KATNIP, KCNAB2, KCNMB1, KCNMB2, KIAA1217, KIFAP3, KLHL36, LDLRAD4, LIMA1, LIN7A, LRRC1, LTBP1, MAP2, MAP3K7CL, MATN2, MBOAT2, MT-CO3, MT-CYB, MT-ND5, MT-ND6, MTM1, MTMR14, NCKIPSD, NEB, NECAB2, NEK11, NEURL1B, NNMT, NOVA1, NPAS3, NPHP4, NPPA, NPPB, OSBPL6, P3H2, PAK1, PARVA, PDE3B, PDLIM1, PDZD2, PEBP4, PGAP2, PHF21B, PHYHD1, PLCE1, POGLUT1, POLQ, PPM1B, PPM1E, PPP2R2B, PRICKLE2, PRKG1, PROS1, PSME4, PTCHD4, PTH1R, PTPN14, RAB39A, RANBP17, RBL2, RBMS3, RHOBTB1, RNF208, RNF217, ROCK2, RORA, RPGR, RPS6KA2, RRAS2, RTN4, SAMD12, SCGB3A2, SERPINB6, SH3RF3, SHC4, SHOC1, SHQ1, SLBP, SLC10A1, SLC15A4, SLC1A3, SLC44A1, SLC4A7, SLC6A1, SLC6A6, SLC7A8, SLC9A7, SLCO1C1, SLITRK4, SMC6, SOCS1, SPATA6L, SPINK1, SPOCK1, SPON1, SRCIN1, SRGAP3, STAMBP, STAT4, TASP1, TBC1D8, TMEM71, TMTC1, TMX4, TPM3, TRPC1, TTC39C, TTLL7, UACA, UBR4, ULK1, UNC80, URB1, USP53, UST, VCL, VSTM2L, WIPF3, WNT9A, XPR1, XRN1, ZBTB16, ZDHHC14, ZNF189, ZNF821, ZYG11B

Column: NIHMS1835045-supplement-Supp_table_12_14.xlsx-PKP2_control-Gene
Genes (28): ADGRL3, ARSJ, ATP2C1, BCL2, C14orf132, C5orf46, COTL1, CUX2, DHRS3, DLGAP1, FGD4, FKBP5, FOXO3, GRIA3, IL31RA, MBOAT2, MGAT3, PDZD2, PLCE1, PPM1E, PROS1, RPS6KA2, SLC7A8, SLITRK4, TMEM164, TTLL7, XPR1, ZNF189

Column: NIHMS1835045-supplement-Supp_table_12_14.xlsx-PVneg_control-Gene
Genes (13): ACSM5, B3GALT5, BCL2, C5AR1, DHRS3, GRIN2A, MAP2, PLCE1, SHOC1, SLITRK4, ST8SIA5, XPR1, ZDHHC14

Column: NIHMS1835045-supplement-Supp_table_12_14.xlsx-RBM20_control-Gene
Genes (172): ABCC8, ABCG2, ADAM32, ADGRL3, APBB2, APPL2, AQP9, ARHGAP26, ARHGEF11, ARRB1, ATAD2, ATOSA, ATP2C1, ATXN7L1, BEX1, BICD1, BTBD9, C14orf132, C1QTNF6, C5AR1, C5orf46, CARMIL1, CC2D2A, CCDC6, CDKL5, CLEC16A, CNTFR, COL16A1, COTL1, DCBLD2, DCST2, DLGAP1, DNAI1, DNER, DOCK4, DOCK5, DYNC1I1, EDA2R, EPB41L4B, EPHX2, ERC2, FAM117B, FAM186A, FARP1, FKBP5, FLNB, FMO4, FMO5, FOXO1, GABPB2, GALNT18, GEN1, GRIA3, HACL1, HBA2, HBB, HLA-DMA, HS6ST3, HYAL4, IFT122, IL1R1, IQSEC2, ITPR1, JAK1, KAT2B, KATNIP, KIAA0825, KIAA1217, KLHL36, LDLRAD4, LIMA1, LMOD1, LRRC1, MATN2, MB21D2, MBOAT2, MFSD2A, MGAT3, MINDY3, MLLT3, MOB3B, MTM1, NAAA, NEB, NECAB2, NEDD4L, NEURL1B, NFASC, NFATC2, NNMT, NOVA1, NPHP4, NXPE1, OGDHL, OR2T12, OSBPL1A, OSBPL6, OSBPL9, PAG1, PAK1, PALM2AKAP2, PARP8, PDCD1LG2, PDE3B, PDE8B, PDZD2, PEBP4, PHF21B, PHYHD1, PLCE1, POGLUT1, PPM1E, PPP1R42, PRUNE2, PSMA1, RANBP17, RBL2, RIC1, RNF175, RNF217, RPGR, RPS6KA2, RTN4, SCGB3A2, SH3RF3, SHOC1, SLC1A3, SLC22A23, SLC22A5, SLC28A2, SLC44A1, SLC6A1, SLC7A8, SLC9A7, SLC9C1, SLCO1C1, SMARCA2, SMC6, SMOC2, SOCS1, SOX9, SPINK1, SPINK2, SPOCK1, SRCIN1, SRGAP3, STX2, TASP1, TBC1D9, TMEM100, TMEM71, TMTC1, TPM3, TTC39C, TTLL7, UNC80, URB1, USP53, USP6NL, VSTM2L, VTCN1, VWA5B1, WIPF3, XKR6, XPR1, YWHAG, ZDHHC14, ZDHHC9, ZNF189, ZNF423, ZNF518A, ZNF827

Column: NIHMS1835045-supplement-Supp_table_12_14.xlsx-TTN_control-Gene
Genes (148): ABCC8, ABTB2, ACSL4, ACSS3, ACVR1, ADAM32, ADGRL3, AKTIP, ALDOB, ANTXR2, APPL2, ARHGAP26, ARSJ, ATAD2, ATG2B, ATOSA, ATP2C1, B3GALT5, BCL2, BICD1, BMAL1, BRSK1, C14orf132, C1orf21, C5AR1, C5orf46, CALD1, CBFB, CCDC6, CDC14A, CHST3, CHST7, CLEC16A, CLTCL1, COL16A1, COPA, CRIM1, CYLD, DCBLD2, DHRS3, DLG1, DLG5, DNAAF11, DNAH1, DOCK5, DPYSL2, EPB41L4B, FARP1, FAT4, FKBP5, FLNB, FNDC3B, FOXO3, FSTL3, GEN1, GPR137C, HDAC7, HEG1, HEPH, HSPG2, HYAL4, IFT54, JAK1, KATNIP, KCNAB2, KDM3A, KLHL36, LIMA1, LIN7A, LMOD1, LRRC1, MAP2, MBOAT2, MEAF6, MSS51, MTCL1, MTM1, MTMR14, NCKIPSD, NEURL1B, NFE2L1, NOVA1, NPPB, OBSCN, OGDHL, OSBPL1A, P3H2, PAFAH2, PAK1, PARP8, PDE3B, PDE8B, PDLIM1, PDZD2, PHF21B, PHYHD1, PKIG, PLCE1, PNPLA2, PPM1E, PROS1, PTH1R, PTPN14, RANBP17, RBL2, RECK, RHBDF1, RNF217, RPGR, RPS6KA2, SCGB3A2, SH3RF1, SH3RF3, SLAIN2, SLC1A3, SLC6A6, SLC7A8, SLCO1C1, SLITRK4, SMC6, SMOC2, SORT1, SOS2, SPINK1, SPOCK1, SRCIN1, SRGAP3, STAT4, TANC2, TBC1D1, TMTC1, TPM3, TRPC1, TSPAN3, TTLL7, UNC80, USP53, VCL, VWA5B1, XPR1, ZDHHC14, ZMIZ1, ZNF106, ZNF117, ZNF189, ZNF518A, ZNF727, ZNF827

Column: NIHMS1835045-supplement-Supp_table_28_2.xlsx-control_LMNA-Gene
Genes (63): ADAMTS9, AGAP2, AGBL5, ANKRD2, APOD, ARHGAP15, ASB18, BMP5, BMX, CCL2, CD38, CDK4, CFD, CLSTN2, CNBD1, COL27A1, CORO2B, COXFA4L2, DDAH1, DDX3Y, DLGAP3, EGFLAM, EPB41L1, FHL2, GABBR2, GATM, GUCY1A1, GUCY1A2, IGFBP5, IMPA2, ITPKB, ITPRID1, KCNJ8, LMOD2, LRP4, LTBR, MEST, MPPED2, MT-CO1, MT-CO2, MT-CYB, MT-ND3, NGF, NR2F2, PDE1C, PDE7B, PLA2G2A, PLEKHG3, PPP1R18, RASL11A, REM1, RTN4RL2, SNCG, SON, SORBS2, SPRY1, SRSF10, ST3GAL5, STEAP4, TBX3, TGFBI, ZNF22, ZNF521

Column: NIHMS1835045-supplement-Supp_table_28_2.xlsx-control_PKP2-Gene
Genes (48): ABLIM1, ADAMTS9, ANKRD2, ARPC5, BMP5, CD38, CFD, CLSTN2, COXFA4L2, FGF12, FHL2, FYB2, HGF, LBH, LMOD3, LRP4, MEF2C, MLIP, MT-ATP6, MT-CO1, MT-CO2, MT-CYB, MT-ND3, MYBPC3, NGF, NOTCH3, NR2F2, PDE1C, PDE7B, PDGFRB, PLA2G2A, REM1, RSBN1L, RYR2, SGCD, SON, SPRY1, SRSF10, ST3GAL5, STEAP4, SURF4, TBX3, TCF25, TNNT2, TTN, VCP, ZBTB6, ZNF521

Column: NIHMS1835045-supplement-Supp_table_28_2.xlsx-control_PVneg-Gene
Genes (12): ADAMTS9, ANKRD2, CD38, GNL3, HNRNPA2B1, MT-ATP6, MT-CO1, MT-ND3, PRP4K, RASL11A, SNCG, SURF4

Column: NIHMS1835045-supplement-Supp_table_28_2.xlsx-control_RBM20-Gene
Genes (36): ADAMTS9, ADAMTSL3, AP1AR, ARHGAP15, B4GALNT1, CCL2, CD38, CDON, COL5A3, COXFA4L2, CPSF1, DENND2A, DLGAP3, EGFLAM, EPB41L1, GRIN3A, GUCY1A1, GUCY1A2, IGFBP5, LRP4, MEST, NCKAP5, NGF, NPR3, PDE1C, PINLYP, PLA2G2A, RIMS1, RTN4RL2, SHISA6, SLC16A12, SNCG, STEAP4, TBX3, TNFAIP8, TNFRSF1B

Column: NIHMS1835045-supplement-Supp_table_28_2.xlsx-control_TTN-Gene
Genes (30): ADAMTS9, AGBL5, CCL2, CFD, CNBD1, COXFA4L2, GRXCR2, GUCY1A1, GUCY1A2, HMBS, IGFBP5, ITPRID1, KLF11, LBH, LRP4, LTBR, MEST, MGST1, MT-ND3, NGF, NPR3, PAPPA2, PDE7B, PLA2G2A, PRKAB1, REM1, RTN4RL2, SNCG, SPRY1, STEAP4

Column: NIHMS1835045-supplement-Supp_table_28_10.xlsx-LMNA_control-Gene
Genes (46): ATOH8, ATP10A, BICC1, BMP2, CARMIL1, EGFR, FAT3, FKBP5, FLT1, FOXO1, GPLD1, HAPLN2, HBA2, HBB, ICA1L, JUND, KALRN, KCNQ3, KLF15, LAMB1, LARGE1, LRFN4, MERTK, MTSS1, NCOA3, NHSL1, NPPB, PID1, PPM1H, PPP1CB, RASAL2, RCAN2, RCBTB1, RPS6KA2, RRAS, SCN7A, SIL1, SLC38A11, SLC38A2, SPOCK1, TAMALIN, TCF15, TIPARP, TOX2, ZBTB16, ZNF704

Column: NIHMS1835045-supplement-Supp_table_28_10.xlsx-PKP2_control-Gene
Genes (65): ADARB2, AFF3, ARL15, ATP10A, BACH2, BCL2L11, BICC1, BMP2, CACHD1, CARMIL1, CCL4, CCN2, CD81, CDS2, CFAP210, CSRNP3, CTDSPL, DIPK1C, EGFR, EGR1, FBXO32, FKBP5, FLT1, FOXO1, FOXO3, HAPLN2, HTRA1, ICA1L, ITIH5, JADE1, JUN, JUND, KCNMB4, KLF15, LRRD1, MAN1A1, MOB3B, MTSS1, NCOA3, NFIA, NHSL1, PICALM, PID1, PIP4K2A, PTGDR2, PTPN13, PTPN14, RAPGEF5, RASAL2, RCAN2, RGS7BP, RHOB, RNF115, RRAS, SAMHD1, SCN7A, SCRN1, SIL1, TIPARP, TMTC1, TSC22D3, ZBTB16, ZNF385D, ZNF554, ZNF704

Column: NIHMS1835045-supplement-Supp_table_28_10.xlsx-PVneg_control-Gene
Genes (9): BICC1, CARMIL1, DLGAP1, FLT1, NHS, NHSL1, NPPB, PID1, SLC38A11

Column: NIHMS1835045-supplement-Supp_table_28_10.xlsx-RBM20_control-Gene
Genes (17): ATP10A, BACH2, BMP2, CARMIL1, CCN2, CD81, EGR1, FKBP5, FLT1, HAPLN2, ICA1L, JUND, KLF15, MTSS1, NPPB, SCN7A, TCF15

Column: NIHMS1835045-supplement-Supp_table_28_10.xlsx-TTN_control-Gene
Genes (76): ABCA5, ABCA6, ABTB2, ACTA1, ADARB2, ADIPOR2, AFF3, ANKS1A, ATOSA, ATP10A, ATP10D, BACH2, BICC1, BMP2, CARMIL1, CERS6, CLMN, CPM, CTDSPL, DENND3, DNAI4, DOCK9, DOK6, EGFR, FBXO32, FKBP5, FLT1, FOXO1, FOXO3, HAPLN2, ICA1L, IL1RAPL2, KALRN, KCNAB1, KCNB1, KCNQ3, KLF15, KLF7, LAMA2, LAMB1, LRFN4, MERTK, METRNL, MOB3B, MTSS1, NCKIPSD, NCOA3, NFASC, NHSL1, NPPA, NPPB, NRK, PID1, PLXDC2, PPM1H, PTGDR2, PTPN13, RAPGEF5, RASAL2, RCAN2, RNF115, RPS6KA2, SCN7A, SLC25A34, SLC38A11, SLC6A1, SPSB1, STOX2, TCF15, TMTC1, TNS3, ZBTB16, ZNF385D, ZNF462, ZNF471, ZNF704

Column: NIHMS1835045-supplement-Supp_table_58_5.xlsx-LMNA_control-Gene
Genes (9): ABCC4, AJAP1, BICC1, DKK3, HS3ST4, KCNQ5, MEGF6, SAP25, XYLT1

Column: NIHMS1835045-supplement-Supp_table_58_5.xlsx-PKP2_control-Gene
Genes (6): BICC1, RPS6KA6, SESN1, SV2B, TMEM132B, ZBTB16

Column: NIHMS1835045-supplement-Supp_table_58_5.xlsx-TTN_control-Gene
Genes (7): CRIM1, DPP4, DPP6, GHR, GPC5, LDLRAD4, NALCN

Column: NIHMS1835045-supplement-Supp_table_35_9.xlsx-LMNA_control-Gene
Genes (101): AKAP12, ANKS1A, APOLD1, ARHGAP26, ARRDC2, ARSG, ATP7B, B4GALT1, BAIAP2, BID, C1orf56, CA4, CD160, CD9, CECR2, CERK, CLMN, COL18A1, COL25A1, CORO2B, CPAMD8, CREB5, CRMP1, CTSH, CYRIA, DDIT4, DENND3, EGFR, ELL2, ESYT2, FAM227A, FGFR1, FKBP5, FLT1, FRMD8, GGT5, GLIS3, GPHRB, GRB10, HBB, HLA-DRB5, HPCAL1, IL16, IL18R1, INPP1, IRAK3, KCNB1, KIAA1549, KLHL29, LMBR1, LPL, LSS, MAFF, MCF2L, MT1M, MT1X, MT2A, NAV2, NAV3, NCKIPSD, NDRG1, NETO1, NINJ2, NPPA, PARVB, PDGFD, PER1, PHF20, PLEKHG1, PLVAP, PPARD, PRSS23, PTPN5, PTPRT, RAB11FIP3, RAB20, RASL10A, RASSF1, RNF115, RPGR, SELENOS, SEMA3F, SERPINE1, SH3RF1, SH3RF3, SIN3B, SLC16A13, SLC25A29, SPRED2, ST3GAL4, STC1, TACC1, TAMALIN, TBCD, TMEM132C, TMEM233, TSC22D3, WDR47, WIPI1, WNK1, ZBTB16

Column: NIHMS1835045-supplement-Supp_table_35_9.xlsx-PKP2_control-Gene
Genes (45): APOLD1, ARHGAP26, ARRDC2, BAIAP2, BID, C1orf56, CCND3, CNKSR3, COL25A1, COL8A1, CXCL3, DDIT4, DHRS3, EGFR, EPAS1, ESYT2, FKBP5, FLVCR2, FOXO3, GALNT18, GGT5, GLIS3, GRB10, HLF, IL18R1, ITPKC, KCNB1, KLHL29, LIFR, LPL, MT1E, MT1M, MT2A, NTRK2, PDZD2, PKHD1L1, PRKX, PWWP3B, RNF115, SNTG2, STARD8, TACC1, TMEM132C, TSC22D3, ZBTB16

Column: NIHMS1835045-supplement-Supp_table_35_9.xlsx-PVneg_control-Gene
Genes (45): AHDC1, ARAP3, BAIAP2, BID, CCND3, CDC42EP5, CDS1, CECR2, CORO2B, CRMP1, CSMD1, DOCK5, ESYT2, FGFR1, FKBP5, GGT5, HYAL1, INO80D, INSR, KYNU, LDLR, LPL, MAFF, MLXIPL, NDRG1, NINJ2, NXN, PARVB, PIP5K1C, PLA2G5, PRKX, PXN, RADIL, RASGEF1B, RASSF1, RBM10, RNF115, SEPTIN9, SLC26A3, SLC27A6, SLC30A10, SNX8, TAFA5, TMEM132C, TMEM233

Column: NIHMS1835045-supplement-Supp_table_35_9.xlsx-RBM20_control-Gene
Genes (20): ADGRB3, APOLD1, CCNB2, COL25A1, DDIT4, ESYT2, FKBP5, GGT5, HLA-DRB5, KIAA1549, LPL, MT1E, MT1M, MT1X, MT2A, NETO1, NPHS1, PTPRT, RGCC, SERPINE1

Column: NIHMS1835045-supplement-Supp_table_35_9.xlsx-TTN_control-Gene
Genes (38): APOLD1, ARRDC2, BAIAP2, CA4, CD9, COL25A1, COL8A1, CORO2B, CPAMD8, DDIT4, EGFR, ESYT2, FGFR1, FKBP5, GGT5, GRB10, HLA-DRB5, IL18R1, IRAK3, ITGA5, KCNB1, KIAA1549, KLHL29, LPL, LSS, MT1M, MT1X, MT2A, NALF1, NETO1, NPPA, NPPB, RASL10A, SERPINE1, SH3RF3, TMEM132C, TSC22D3, VEGFA

Column: NIHMS1835045-supplement-Supp_table_44_9.xlsx-LMNA_control-Gene
Genes (43): ACSM3, ADAMTS10, ADGRB3, AIDA, ALOX15B, CELF2, CLEC4E, CPM, CSGALNACT1, CXCR4, FAM117B, GFOD1, HDAC9, HLA-DPA1, HLA-DPB1, HLA-DQA1, HLA-DRA, HLA-DRB1, IMMP2L, INSR, ITM2B, MITF, NHSL1, NPPA, NR4A1, PABPC4, PDE3B, PDK4, PKP2, PLCB1, PRKAR2B, RASGEF1B, RGS1, SARAF, SGK1, SLC44A2, SMAP2, SRGAP1, SSBP2, ST6GALNAC3, TXNIP, ZBTB16, ZFP36L2

Column: NIHMS1835045-supplement-Supp_table_44_9.xlsx-PKP2_control-Gene
Genes (104): ACSM3, ADGRB3, ALOX15B, ANKRD33B, ASCC1, ATP1B3, CCND3, CD74, CEBPD, CELF2, CERS6, CHKA, CHPT1, CLEC4E, CPM, CSGALNACT1, CST3, CTLA4, CXCR4, DDIT4, DPYSL3, DTNA, DUSP1, ELMO1, FAM111A, FAM117B, FGL2, FKBP5, FMN1, FOS, FTCDNL1, FTH1, FYN, GFOD1, GLUL, HDAC9, HERPUD1, HLA-C, HLA-DPA1, HLA-DPB1, HLA-DQA1, HLA-DQB1, HLA-DRA, HLA-DRB1, HLA-DRB5, IFI44L, IL15, INPP4B, INSR, ITM2B, KCNE1, LHFPL6, LRRK2, MAML3, MEGF9, MPP7, MS4A4E, NAMPT, NETO2, NHSL1, NUDT16, PDE4B, PDK4, PKP2, PLCB1, PRKAR2B, PRKCH, PSTPIP2, RANBP9, RGS1, RNF144B, SARAF, SH3BP5, SLC1A3, SLC35E3, SLC44A2, SMAP2, SOCS1, SPOCK1, SRGAP1, SRGAP2, SRGAP2B, SRGN, SSBP2, ST6GALNAC3, STK17B, SYCE1L, SYTL3, TANC2, TCF7L1, TFCP2L1, TMCC3, TNFAIP3, TSC22D3, TUT7, TXNIP, VAPA, VNN1, XYLT1, ZBTB16, ZBTB20, ZC3HAV1, ZFP36L2, ZNF311

Column: NIHMS1835045-supplement-Supp_table_44_9.xlsx-PVneg_control-Gene
Genes (34): ADAMTS10, ANKRD22, ANXA1, ATP10A, C2CD2, CD74, CD83, CLEC4E, CXCL10, DUSP1, EGR1, FOS, GBP1, GLUL, HLA-DQA1, HLA-DRA, HLA-DRB1, HLA-DRB5, IER2, IFI44L, IFI6, IFIT3, IL15, MX1, PDE4B, REPS2, RNF144B, RPS6KA5, SAMD9L, SH2B2, SIPA1L1, TAGAP, XAF1, ZNF630

Column: NIHMS1835045-supplement-Supp_table_44_9.xlsx-RBM20_control-Gene
Genes (34): ADAMTS10, ARID3B, CD74, CHPT1, CLEC4E, CSGALNACT1, DUSP1, HERPUD1, HLA-DPB1, HLA-DRA, HLA-DRB1, HLA-DRB5, INSR, MS4A4E, NHSL1, NPPA, NR4A3, PDK4, PLCB1, RGS1, RGS2, RHOB, RNF144B, SLC1A3, SRGAP1, ST6GALNAC3, STAT4, SYTL3, TANC2, TENM4, TSC22D3, TXNIP, ZBTB16, ZFP36L2
